Paper: PMC10920562
Source: Rummagene, which extracts columns of genes from supplementary tables. Genes are given as human symbols even where the study used another organism, and not in the table's order.

Column: 40744_2023_636_MOESM1_ESM.pdf-0-Unnamed_2
Genes (19): LIPC, TUBB8, BOD1L1, CFP, SLC51B, CCDC40, MYL12B, VASP, TAFAZZIN, PTPRG, AGT, ENPP2, FUCA1, SCGB3A1, KPLCE, IDE, GLIPR2, KRT77, WARS1

Column: 40744_2023_636_MOESM1_ESM.pdf-1-Unnamed_1
Genes (29): ALB, TTR, PEBP4, ITGAL, CALU, B4GALT1, GOT1, DAG1, APOA5, PLTP, CAPZA2, GALE, FBLN7, NPC2, SERPINA1, NIF3L1, OAF, DBH, PPBP, NRP2, TMEM198, PLA2G15, UBB, YWHAH, GHR, KRT9, CD5L, GOLM1, ADH1B

Column: 40744_2023_636_MOESM1_ESM.pdf-2-Unnamed_1
Genes (12): NOTCH3, AMY2A, LOC102724971, CORO1A, ANTXR1, TGFB1, RGS9, LILRB5, CAPZA1, ORM2, CRHBP, CPM

Column: 40744_2023_636_MOESM1_ESM.pdf-5-Unnamed_2
Genes (19): RNASET2, FOLR2, CEACAM5, MGAT5, CBLN4, NCAM2, OLFM1, ENPP2, SHBG, OGN, SECTM1, NRXN1, CD248, MFHAS1, SLC3A2, IGDCC4, SFTPB, FCGRT, CDKL3

Column: 40744_2023_636_MOESM1_ESM.pdf-6-Unnamed_1
Genes (29): HLA-B, OAF, PEBP4, ANK1, TCN2, PARVB, LGALS1, RNH1, BTD, HEG1, HBD, TNXB, IL6ST, MINPP1, DPP4, TEK, GOLM1, YWHAG, IGFBP1, FGL1, APOA1, YWHAE, CAPZA2, TFRC, MET, GGT7, PTPRS, PSMA5, SERPINA1

Column: 40744_2023_636_MOESM1_ESM.pdf-7-Unnamed_1
Genes (15): RAB7A, LAMP1, CD5L, NIF3L1, TMEM198, DBI, LOC102724971, ALB, PEAR1, GALE, LIMS1, ORM2, TIMP1, CD44, LGALS3

Column: 40744_2023_636_MOESM1_ESM.pdf-11-Unnamed_2
Genes (21): BTD, TNXB, CD248, CDKL3, NRXN1, FCGRT, CBLN4, PTPRS, SHBG, SECTM1, RNASET2, NCAM2, DPP4, SFTPB, OLFM1, IGDCC4, CEACAM5, MGAT5, MFHAS1, OGN, SLC3A2

Column: 40744_2023_636_MOESM1_ESM.pdf-12-Unnamed_1
Genes (25): YWHAE, YWHAG, PSMA5, HEG1, TEK, TIMP1, GGT7, PEAR1, LAMP1, DBI, APOA1, RAB7A, TCN2, LGALS1, HLA-B, MINPP1, LGALS3, IL6ST, IGFBP1, MET, RNH1, PARVB, TFRC, ANK1, HBD

Column: 40744_2023_636_MOESM1_ESM.pdf-14-Unnamed_1
Genes (8): ERN1, KYAT3, ADH4, HP, RAN, IGLL1, ACY1, GLUD1
